Paper: PMC13623009
Gene lists read by software from the paper's tables and supplementary files (Rummagene). Names were converted to human gene symbols, whatever the organism studied; row order is not kept.

Column: LIV-46-0-s001.docx-0-Protein_Name
Genes (20): FABP1, HAO1, ACY1, FGF21, CES1, AIFM1, RBP5, ADH4, CA5A, GUSB, IGFBP1, LEP, OXT, GH1, IGFBP2, GSTA3, GSTA1, KRT18, CDHR2, SSC4D

Column: LIV-46-0-s001.docx-1-Protein_Name
Genes (17): AIFM1, GSTA3, CES1, ACY1, GSTA1, KRT18, CA5A, GUSB, FABP1, ADH4, CDHR2, HAO1, FGF21, LEP, SSC4D, OXT, RBP5

Column: LIV-46-0-s001.docx-3-Protein_name
Genes (8): IGFBP2, GSTA3, FABP1, KRT18, ACY1, GH1, LEP, IGFBP1
